Paper: PMC8177791
Gene lists read by software from the paper's tables and supplementary files (Rummagene). Names were converted to human gene symbols, whatever the organism studied; row order is not kept.

Column: CAS-112-2210-s002.docx-2-Gene
Caption: targeting MZT2A or LGALS3BP and the plasmids carrying MZT2A cDNA are shown in Tables **S1 and S2**  Tables S1‐S4  Click here for additional data file
Genes (5): MZT2A, AKT1, GAPDH, CDK4, CDK6
